Source: Rummagene, which extracts columns of genes from supplementary tables. Genes are given as human symbols even where the study used another organism, and not in the table's order.

Genes (7): SLC2A4 TXNIP FIS1 SLC2A1 OPA1 MFN2 MFN1
Column: jcvp-81-423.nxml--Antibody
Caption: overnight after blocking with 5% bovine serum albumin. The secondary antibody was incubated for **2**  Antibodies Used for Western Blot AnalysisTXNIPGLUT1GLUT4PDHE1αp-PDHE1αMFN1MFN2OPA1DRP1FIS1Na+-K+-ATPaseβ-Actin

Paper: PMC10237349
